Paper: PMC8085014
Gene lists read by software from the paper's tables and supplementary files (Rummagene). Names were converted to human gene symbols, whatever the organism studied; row order is not kept.

Column: 41413_2021_143_MOESM3_ESM.xlsx-Sheet1-Candidate_gene
Caption: Supplementary table 1
Genes (831): COX4I2 EMP1 ZNF75A TTLL11 RPAIN POLG2 SLC1A3 FEZ1 MPDZ BMPR1A OXCT1 SSTR5 FOXK1 ZHX3 KIAA1614 CREBBP CHRDL2 FANCE ADCY5 CELSR2 TLK2 TANC1 CYBRD1 LOXL1 ADAMTS6 H2BC18 BICC1 SLC30A10 UBE3D PTPRJ VEGFA GAS7 HLA-A IGDCC4 WNT5B TPCN2 SPAG9 ETFA FAM133B PALMD JHY USP3 DLX5 DNM3 A4GALT DOCK5 CSNK1G3 NOS1AP MARCHF2 LUC7L CD109 GDF5 UBE2E3 CREB5 ERG MMP16 TGFBR3 DDX56 CDH6 ZNF318 MARK3 RAB11FIP4 FAM3C DGKB ITGB5 ITPR2 VPS13B FBXL2 CPLX1 SPEN ENTPD8 C10orf67 MACROD2 NDP NRAP MMP2 MMP14 ZNF283 GNG7 TMBIM6 CRADD SLC27A5 FBLIM1 RIN3 PLEKHM3 KIAA1217 CCBE1 DAB2IP TMTC2 GALNT3 E2F1 EVA1A FTCDNL1 TCIRG1 DST BAHCC1 ABRAXAS2 TMEM260 ZBTB40 IQCJ-SCHIP1 PDLIM5 FOXO1 CDK15 USP8 SPG7 TRIM2 ESPL1 USP36 ANKFN1 INSIG2 PRKCE ARHGAP18 TRIM27 ZNF438 ARF3 IGF2BP2 ISYNA1 ARHGAP1 ADAMTSL1 MICALL1 NFIC FAM111A H4C3 ITK NFIX FERD3L DYM COL1A1 SGCA HOXD11 ARHGAP26 SLC14A2 CSTF3 MECOM TEAD1 THADA RPRM FOXN3 WNT4 EML6 COTL1 FZD7 FBXW4 CCDC170 ARID5B ABRA ADAM12 NFE2L1 DENND2B PAPSS2 EPSTI1 VAPA THAP3 DPP8 TCF4 ZAN ASRGL1 ADAMTS14 PCDH15 FAM227A FADS2 PTX4 ITCH CTPS1 ISL1 JUP ZNF423 AXIN2 FBXO2 HOXA11 FBLN5 ANXA13 BMP4 TIPARP TGFA PTCH1 ZNRF3 PHF13 GPAT3 ZNF408 ATXN7L1 CDK2AP1 TRPC4AP RSPO3 DGKG CLIC5 RAB35 MPHOSPH9 CCDC91 CCDC34 MED13L EYA1 IRX5 PLXDC2 MMD ZNF827 EYA2 DMC1 FAT3 ATG7 ENDOD1 ADAMTSL3 ADRA1D CADM1 MRPL28 DENND1A DOCK8 CDC42 C6orf58 BTBD16 GPC6 AP1B1 TBX4 BNC2 ZFHX3 IP6K1 KMT2D DCDC1 ARSB CDK6 TCF7L1 DPYD SCNN1G FHOD3 SIRAL2 ERO1A MSH6 NGEF TRIB2 CPED1 LEKR1 HCN4 MRC2 ZFAT NAGLU CYP19A1 HSPA4 CFAP97D1 PDGFC CGB7 SNX29 IGFBP7 ZNF366 MATCAP1 BARX1 SEPTIN11 WLS BLK CYP26B1 HMGCLL1 MS4A6A PRKD3 PCGF3 MBL2 IGHMBP2 ZBTB25 RMND1 PDE2A TENT5A SOX6 ERC2 TBPL2 RAB28 KLF4 GNRH1 SMAD3 ACTRT2 PDE8A RARB KREMEN1 ZBTB17 DGKQ BMPR1B MIMS1 SLC4A2 MAPT RAD51B TXNDC9 MKLN1 TJP1 SMARCAD1 SRP54 PELO BMP5 OTUD4 MPP7 RREB1 TRPS1 USF3 MEF2C PPP6R3 GPATCH1 PLPP1 ABR SULT1E1 LPAR3 KCND2 BCL11A HECW2 NAV1 FAM168A DYNC1I1 CNOT4 RHPN2 TMEM119 ODAD2 MYH9 AGMO LHX9 NAV3 AFF1 FAM193B TGFB2 RPS6KA5 NPR2 CDKN3 CCDC117 LINGO2 IRS2 FGFR4 ADGRD1 AGAP2 C12orf60 ZBTB37 SOX5 PHF2 STAT5A SEMA3A SPIDR JAZF1 MICOS10 PTS BCAS3 PLAG1 CHD4 ZNF460 NAA38 NT5C2 EEF2K GFRAL LGR4 JAG1 PLEKHG4 RAB11FIP3 CRB1 GLIS2 HMGA2 MLPH PJA2 DLG1 UBAP2 DLC1 PKDCC ACYP2 FAM174A TADA2A ACHE SLC28A1 B4GALNT3 SYNE1 SLX4IP QNG1 FMN2 GTF2I RUNX1 LINC02210-CRHR1 HS6ST1 LRMDA DNMT3A FOXK2 IQGAP1 HERC1 SEH1L PDXDC1 TNFRSF11B POLR2A AKAP12 PCNT SLC37A2 SLC7A10 IDUA RASSF8 OTUD7B XKR9 TSPAN12 ESR1 ACTL7B DYNC2H1 CES3 HIVEP3 GORAB CAPZB STK11 EHD4 EVX1 RGS9 RERE KIF25 XBP1 EPB41L2 TNKS KLF9 MAGI1 FABP6 TMED10 SF3A3 PAPPA CTNNA2 THBS3 LTBP3 ZBED4 HSCB RAB5A ACYP1 EPS8L3 TRIP11 ASXL2 HROB TNFRSF19 HFE MACF1 NUP160 LRP6 MYO1A MEIS1 SHBG LDB3 ZBTB38 AXIN1 RGMA TBX3 SMOC1 ATXN10 FAM110D CLYBL ALPL KIF1B SLC4A4 ADH1B DAAM2 ELL SBNO2 ASB3 CRTC3 SMARCD3 REST SLC35F1 FAM234B ZZEF1 CYB5B SLC29A1 NEBL MARCO HHIP SLC5A11 LRFN2 HDAC4 TMEM92 SASH1 SHLD1 GARRE1 NEK3 RAB18 SPECC1 ZNF638 SYN3 CABLES1 ACSF2 LMX1B SMG6 CELSR1 TSPAN9 NUFIP2 SETBP1 CBX1 IRS1 ACKR5 EN1 ZBTB7C SLC8A1 KIAA1549 CRPPA KIAA2012 RBM6 NXN ETS2 TMEM18 RPS11 TIMP2 PDE7B LAMC2 LDLRAD4 STK10 PROCR MSRB3 PLPPR3 STK3 MAP4K5 KLF2 TLE3 LRRC8C MTCL3 TMEM263 CD68 SDHAF3 BTN2A1 MS4A4A COLEC10 PKN2 BAZ1A DMP1 FOSB SERTAD2 FAM234A ARHGAP15 CSTPP1 MYLK4 EXOC3L2 PLPP3 KIAA1671 MSRA MTA1 DOCK3 ZBTB4 FXYD4 ZBTB10 ZKSCAN5 TLN2 L3MBTL3 GLDN ARHGAP24 ZNF704 ACTR2 CPEB4 LIF IKZF2 ARL14EP RHCE PDHX ANK2 TBX15 STAT5B SNX8 FOXC1 TBXAS1 WNT7B TRIM71 FBN2 RNF212 CTTNBP2NL YDJC AMZ1 CTNNB1 ITGA9 FAT1 RASGRF2 SUCLA2 C2CD2L HAO1 BMP2 EMP2 B3GLCT ATAD1 SUN2 RBPJ AGPAT4 PTBP1 SVIL MEOX2 LLGL2 PPP6R2 PTPRZ1 DICER1 ZNF783 DEPTOR AGRN CCDC6 PPARD GREM2 ADAMTS18 USP31 SEPTIN9 CD4 HRH1 XKR6 PTPDC1 RSPO2 COL6A3 CYP26A1 SEM1 PCOLCE2 NTN1 SPTBN1 PRKAR2A EYA4 LIN28B ADCY9 MTOR EPDR1 ARRDC2 N4BP2L2 KICS2 AHCY AXL MERTK DOT1L KLF12 ANAPC4 GRAMD1B KCNMA1 LGR6 POLR1F FLCN ASTN2 SOST KLHL38 TMEM181 MMP9 NEGR1 CCR1 SATB2 FTO RUNX1T1 HNRNPUL1 TASOR2 SMAD7 ZNF800 KMT5B EBF1 MKX TLCD5 NIBAN2 FBXW5 SH3RF3 RSL1D1 DDN RGCC FOXQ1 UROC1 WNT2B TANGO6 NCAM1 PLEKHA1 ZNF484 EXOSC10 ATE1 MS4A3 MSMO1 CRYZ PTPRD C14orf39 SYN2 SLC38A9 MBNL1 SMAD9 FMNL2 APC PHLDB1 ARHGEF11 PPCDC SGIP1 SAXO1 INPP5A TMEM26 HNRNPA1L3 ARID1B AURKAIP1 RFX2 WIPF3 KLF6 FRZB TULP4 THRB ANKRD7 VTI1A SNX11 TMEM43 ERCC1 SUSD5 HABP2 BIN3 TACR3 SOBP SLCO1B1 WDSUB1 KDF1 CIMIP6 ERGIC2 TRABD2B HIPK1 ACKR3 TNFRSF11A ANAPC1 LRRC1 CTDSP2 ABO GHR AQP1 SFRP4 BCKDHB ATF7 LRP5 CRACD CYLD SEMA3E NAB1 PLB1 PPM1H MUSK INSC RIPOR1 PPARG OSBPL2 CAMSAP2 NRG1 NFATC1 ICA1L SP7 NEK11 STARD3NL NEK6 ZFYVE21 RIPK3 FAR2 ITGB2 DCN SPON1 SALL1 FLI1 PIEZO1 CLDN14 PSME4 SPIN3 DCAKD LCORL HIBADH PRSS23 NFAT5 DAB2 KDR TET2 SPACDR PTHLH BCL2 CACNA1C KCNE2 TNFSF11 TMEM135 ZNF436 HDAC5 HHAT SUPT3H UBE2L3 RBMS3 BANF2 ZNF689 WNT16 SMG1 FCHO2 CPN1 DOCK9 PKD2L1 C11orf58 CMIP GJA1 KLF11 ITIH4 GMDS COL1A2 CTLA4 XRCC4 PPP1CB EIF3E FAM193A RAP1GAP SSH2 LRP4 WNK1 SOX9 MGMT ARID1A PKNOX2 HM13 KAT5 SYNPO2 SCAP TLN1 COL11A1 SH3GL3 RHOJ PCNX3 MC4R GPBAR1 PEX14 EPHA4 MEPE WNT1 CATSPER3 HS3ST3B1 NFIA SERPINC1 ITGA1 HSF1 CLMP PRPF40A PRRX1 TXLNB TGFBR2 TIAM2 FRMD7 MYRF AHNAK PRKD2 FGFRL1 AIF1 PSEN2 PRELID1 SNX13 SEMA3D LITAF PGS1 XRN1 ZFP36L2 ARHGAP25 PXK TCF7L2 FUBP3 WWC2 TRMT11 ARMH3 COL21A1
